Paper: PMC9336609
Gene lists read by software from the paper's tables and supplementary files (Rummagene). Names were converted to human gene symbols, whatever the organism studied; row order is not kept.

Column: peerj-10-13800-s006.xls-CELF6_vs_Ctrl_Sig_DEG-Symbol
Caption: McCarthy & Smyth, 2010. In total, 417 up-regulated and 1,351 down-regulated DEGs were identified (**Additional File 3**)  The details of the DEGs  Click here for additional data file
Genes (1273): APOD, CACNG4, IGFBP5, LHX9, CFI, NAT8, SERPINB4, ANXA4, CDX2, KLK10, CASP9, ACTRT3, SAMD9, AFP, KCNJ14, SERPINF1, CEP78, SLC51B, PRR15L, NRN1, LY6G5B, TCIM, RSAD2, DISP1, SEMA3B, NKAIN4, PDCD1LG2, CPNE5, CPT1C, KCNB1, SLFN5, GOLGA6L4, MUC16, TRIM22, RUFY4, PLEKHB1, HAPLN3, NECTIN2, SLC2A14, SPTLC3, ANO9, PDK4, OAS3, OPTN, MECOM, NKD1, HLA-B, BTN3A2, CRABP1, UGT1A1, SLC37A1, PEX11G, PLAC1, SMIM14, ADAMTSL4, ETV7, NUB1, PLAUR, MAL2, MUC17, PGAP1, CFAP221, XAF1, SELL, GPR35, ATP1B1, IDUA, ZFP36, EBF4, TCN2, TLR1, ADGRG3, TENT5A, SAMHD1, PSME1, MASP1, VMO1, STAT5A, LPAR6, IGSF8, CMPK2, DHRS2, NEB, SLC38A11, IL20RB, LRP10, IFITM1, ATPSCKMT, SLC7A7, CCL20, ITM2B, EVA1C, TRAFD1, CD38, ABCC6, AZIN2, TTC39B, ALPK1, INSL4, FBXO36, CYP4V2, SEC16B, LGMN, SLC25A27, TRABD2B, SLIT3, FOXA3, A1CF, NLRP11, IL27, FGA, ATP4A, TRIM15, RNASE4, IRF1, SLC45A1, CD82, SLC1A2, ITGA9, INHBA, TAC3, ODAD1, EXOC3L1, TRIM38, CREB3L1, IL17RE, NPIPA5, PAPPA, CACNG6, GJB1, ANKRD36B, ANKRD45, SLC13A5, PLEKHG7, STAP2, SLC11A1, CORO2B, CARD11, CR1L, SYCP2, HCAR2, LAMP3, RFTN1, CDHR5, KCNJ16, VPS13A, NSUN7, ITIH5, FXYD3, ITGAM, ADGRF4, KISS1, NANOG, SECTM1, MYH3, PIWIL4, IGSF23, PSME2, GBP4, ACY3, PPM1K, RHEBL1, TINAGL1, EPS8L3, C11orf86, RAB3B, SRR, DENND2D, ERRFI1, ADH4, CSF3, SACS, ALDH3B1, HK2, TMEM239, PARP12, KRT2, TNFRSF1B, TRIM31, ANKAR, DOCK2, PHYHIPL, STING1, NTRK1, SHFL, COXFA4L3, TLE6, FAM171A1, UPK1A, SCNN1B, DLX4, RNF213, PADI1, TAGAP, AMBP, GCNT4, BCL2L15, PDGFRL, TRANK1, ZDHHC11B, APOBEC3H, TRIM5, CXCL16, GATA6, GPR160, ADGRV1, SMOC1, RBKS, TRAF1, CYGB, CNP, H2AC6, ST3GAL3, IFIT2, SLC52A3, PARP3, ACSL5, PSG4, RIMBP3, INSL3, YY2, IL34, IFNL4, HSH2D, RNF208, SERPINB1, TREX1, XDH, ANG, F7, LGALS3BP, SIDT1, B2M, SYTL5, CCL3L3, RARRES1, IFITM10, APLP1, SPATA6L, GATA3, H2BC12L, TSKS, COLGALT2, IFI27, MX2, ACO1, ACVRL1, NOG, RIPOR2, GIMAP2, NCOA7, GJB2, IFI27L1, MYO15B, VSTM2L, PRR11, TMEM143, TAPBP, CIDEC, MESP2, EXOC3L4, ACKR1, APLN, NCALD, SEPTIN1, PLSCR4, SLC9A9, SPTBN4, PI4K2B, MMP13, NREP, SNCB, STARD4, MMP9, PMEL, CLYBL, NFE2L3, KLHDC1, NID1, PKDCC, SEMA4A, ENKUR, KDM4D, PSMB8, TRAPPC6A, TSHZ3, FAM162B, CSRNP1, SPOCK1, SLC2A9, ASGR1, RASSF9, S100A1, KCNAB3, PCSK9, ACE2, KIAA1549L, LHPP, LYPD1, KIAA2012, FGG, CD74, EDN3, IFITM3, PLA2G4C, RNF19B, NT5DC2, CYSRT1, TMCC3, RHOV, SCARB2, SNCG, BTBD16, CABCOCO1, GSDMB, MMP2, PSMB10, ABAT, RASSF10, BMP6, EHF, TM4SF5, H1-2, PLXNA2, CSF1, STX19, ERAP2, AGMO, UGT1A7, CEACAM1, CKB, KLHL4, CITED2, NHERF4, RIGI, DISC1, CLCNKB, RAB43, TMEM50A, TM7SF2, C1orf105, TNFSF13B, ALOX5AP, TIMP3, RBFOX3, SOCS1, ADAP2, TMEM132A, SP5, IFIT1, CA9, PDE10A, MORN3, ARMC3, CST1, TMEM141, MAST3, GSDMD, PLCD1, NNMT, GSTK1, SLAMF8, CASP10, MDGA1, IDO1, CLDN2, PTP4A3, SYNGR4, SLC2A4, CELF6, RND1, HSD3B7, TMEM229B, MLKL, DES, ZBP1, PTAFR, BANK1, GP1BB, SPINT1, TP73, APOL6, MMP19, HLA-DMA, TUBB3, MYO1A, HNRNPU, PRDM1, SERPINB9, ANGPT1, ALDH2, PRDM16, ATF3, EDN2, IFITM2, MST1R, H6PD, P4HA3, S100A14, C1QL1, SLC17A7, PSMB9, FBXO43, GGT5, PRRX2, LONRF2, LXN, TMEM130, CABP1, NAPA, SPACDR, TAF9B, AKAP3, GLRX, NUCB1, HOGA1, CST2, P4HA1, ZFP82, DLGAP3, ZNFX1, PRSS36, CDH3, CFH, MX1, SAMD14, NOX1, PLAAT4, IL22RA1, TNFSF10, PYCARD, IL12RB1, SLC13A2, IL4I1, SLC23A1, UGT1A6, ANO2, SERPINA1, FXYD6, CERS4, TMEM212, SERPING1, SMPD3, SEPTIN6, PIGR, SAA4, NUPR1, HEXIM2, RGS22, GBP3, H2BC11, SH3BGRL, CDH16, MUC13, MYO1F, F10, DUSP16, ELAPOR1, NOS2, HCAR3, TARS3, RET, DEPP1, COL5A3, VWA5A, ARMH1, TRIM29, TXNIP, MMP7, HYAL1, DLL4, IL18BP, KANK3, RPRML, FLT3LG, PRKAR2A, CACNA1F, TFEC, PDK3, SLPI, LAP3, NPNT, C2, KLRC2, PFKFB4, CTNNAL1, NLRC5, GPER1, CLDN23, SBK2, ITIH2, NR1H4, ACP7, LMO2, SNAI2, SMIM1, RNF43, CBLC, TF, CXCL10, PTPRH, BST2, YPEL2, CHRM4, IGFLR1, SLC26A9, SBK3, NAPSA, OAS2, ACADS, CNRIP1, MUC1, KRT14, CCL4L2, BTN3A1, PRKAR2B, IFI44L, ACKR4, SFT2D2, SLC7A11, C4A, CYP4F2, VANGL2, CACNA1B, PTPRU, ABLIM2, ST8SIA2, ACSF2, VWA7, H2AC25, ACTA2, TNFSF14, ANKRD22, TDRD7, TMEM62, CSMD3, MAP2K6, TNC, JAK3, CSAG1, CLIC3, PDZD2, ENPP1, TTPA, KLRC3, UBXN10, GPR19, TMPRSS3, LAD1, FAR2, H2BC5, IFI44, FZD4, CPQ, BIRC7, HTRA3, PRKD2, MCF2L2, FBXL8, TRIM55, ERAP1, CTSO, TCF21, BNC1, AHNAK, GADD45G, HNF4A, C5AR1, ARHGAP11B, PARP9, PML, GP1BA, BBC3, CFHR1, IFNL2, ANKS4B, HELZ2, CH25H, CHGB, ARHGAP45, HFE, RYR1, MMP28, ITGA1, USP18, PLAT, ETV2, NEURL3, ST6GALNAC2, OAF, THRB, SIK1, TMC8, MGAM, ZNF185, ICA1L, KRT27, SLC9A2, TGM2, DNAJB13, DENND6B, CMTM4, EBI3, MR1, ST14, KCNK3, C1QTNF1, MDK, PLA1A, CATSPERG, GMPR, IGFBP3, SLC16A7, OCEL1, PDGFRB, JMJD7-PLA2G4B, S100A9, HSPA1A, CTSS, SERHL2, P2RX4, PBLD, SACK1A, NT5C3A, SKOR1, ARHGAP30, LMF1, LGALS9C, ZMYND15, WFDC5, IGSF9B, NCCRP1, CCP110, NR4A2, CD274, GAL3ST1, TMEM119, SLC5A5, RASSF4, APOBEC3G, CRISPLD1, PTGER2, IL1RN, COL16A1, SDS, TM4SF4, STYK1, IFNL3, DRC1, AGT, POPDC2, FAS, ZNF714, BCL2, CD47, SYT1, PAX8, PTK6, MT2A, ASB2, OSR1, CHRDL2, DNAH17, LPP, AK7, CIMAP1B, CXCL11, ADM5, APBA1, ZMYND8, EGF, ARSA, RRBP1, IFI35, B3GNT7, DIO2, GPR37, MILR1, UBD, CGB8, CIB4, ATRNL1, KLHDC7B, TNFRSF14, IL2RG, DLL1, B3GNT3, KCNQ4, GOLT1A, ORAI3, CYP26A1, FST, POU5F1, ARHGEF4, LGALS9B, SLC16A3, MMRN2, RORA, CCDC33, S100P, ATP2A3, LBP, SKAP1, GRIN3B, TMEM106A, CD68, SLC6A12, SYT5, GRIN2B, RBM11, FCGR2A, EIF3CL, PLCB1, CCR1, CDKN1A, PACSIN1, PLPP1, FAM184A, TNNI3, CASP1, ADH6, TNFAIP3, ODC1, DNAJB1, CYP1A1, LGSN, EFNB1, HSPA1B, TMCC1, SLC2A12, DCST2, ADAMTS9, TNFSF13, KLF4, H3C2, ID4, TMEM63A, TNFRSF8, TRADD, APOL2, PECAM1, FZD7, CD79B, PARP10, CCL22, GADD45A, FGF12, LDLR, DCLK1, BCO1, OASL, SORCS2, NFIL3, XBP1, H3C3, PLIN2, L1TD1, DHDH, RHBDL2, CCN5, NPR1, AGTR1, PCDH1, AHSG, USP53, ITIH6, TCIRG1, HLA-G, MEX3B, UBL3, INSYN1, SERPINA3, RTP4, CX3CL1, CLDN14, SYT7, OTUB2, LYPD5, CCL17, FAM161B, PRG4, SDCBP2, RHBDL1, CTSL, CCL28, SFRP5, TAPBPL, KSR2, GRIK5, CCL3, RHCG, ADAMTS10, LGR6, PTGS1, TSKU, GPD1, MFSD12, SERPINA6, AKR1C4, OAS1, FBXO6, LIPC, PRR15, PREX1, PARP8, KCNN1, PHF11, C1S, STAT1, SLC44A3, B3GAT2, SP140L, NPIPB3, SQOR, ABCD1, GLS, CDH1, TM4SF20, TLR3, DPEP1, RPH3A, PRODH2, ICAM2, SAA2-SAA4, CFB, SERPINB3, NXPH3, DHX58, TMEM176A, KLLN, CREB3L3, C4BPA, APOBR, CRISPLD2, KRT17, CALHM5, HERC5, TIPARP, ACBD4, SEMA4G, CD300C, CDC42EP4, ADAM21, CASP4, MYBL1, MAP2, RFLNB, GRAMD2B, FCGRT, SARM1, FN1, SMIM24, B3GALT4, CDNF, NKX2-8, TJP3, H4C3, MEIOC, MYCBPAP, OXCT1, PLAAT2, BIRC3, NMI, RAET1L, HUNK, SSTR2, GBP5, H1-0, TCAF2, ISG20, SPAG4, HS3ST3B1, TTLL1, LCE3E, AK8, FGB, HSPA6, PLXNC1, PVRIG, ACTN2, IL20RA, PLEKHA4, CD34, LAG3, SELENBP1, C1RL, DNAJC15, PTGIR, VPREB3, RAB20, CDK5R1, INHBE, IFNGR1, PABIR3, CTSE, KIAA1755, PLAAT1, PDZK1IP1, ODAD4, SLC6A16, RASGEF1B, TMEM255B, SDSL, SERTAD4, TTLL6, CGNL1, FAAH2, ITGB2, ITGAX, HABP2, WARS1, IL15RA, HNF4G, PLA2G4E, HLA-F, STC1, PIK3AP1, S1PR4, ARHGAP33, IFIT3, PAGR1, RAB37, TINAG, IFI16, TRIML2, TFF1, OTOF, MZB1, ADSS1, SLC4A8, PI3, KHDRBS3, PIK3R2, USH1C, RDH16, FOS, KCNC1, UBA7, CCL19, AQP7, HSD3B1, GTPBP1, TDO2, PTPRN2, KCNJ2, GRIN1, DLX2, FGL1, AHCYL2, CSAG2, DPP4, ICAM1, ALDOC, CARD16, PTX3, EFCAB12, HES4, UGT1A8, IGFL1, TP63, SYT12, GALNT12, BTN2A2, NPHS1, CHML, DISP2, NR4A3, GRN, HNF1A, LGALS9, TNFSF12-TNFSF13, H2BC12, ASB4, SYT6, TMEM140, TMEM37, CLTRN, MYOM1, ZNF396, RNASE1, PPP1R14D, HRC, MT-ND6, ADGRE1, FOXD4, MAT1A, HDX, LRRC56, IL6, MAN2B2, ANGPTL4, RTL5, EPHB3, IFNB1, TRIM21, SLC5A9, INPP5D, F2, CACNA1I, CADPS2, RIMS4, SAA1, DACT2, BATF2, TPPP3, AP1S2, APOL3, IFI6, ZFHX2, LENG9, LSR, SLC15A3, KRT4, BEST2, ERBB3, DPYSL5, MYD88, ASPHD2, GPR132, KCNIP3, TMEM139, GUCY1B1, THEMIS2, ARHGEF6, IRF6, FFAR2, OSMR, FA2H, PADI3, C20orf202, APOBEC3B, CCR7, ZNF467, CLDN4, DHRS12, CORO2A, APOL1, CFD, TMEM47, ST8SIA4, HLA-DOB, CCBE1, TRIM67, NFE2, NTNG2, RETNLB, GLRA3, KAZALD1, RASGRP3, NR4A1, LAMA2, FMNL1, JUNB, CCL5, CACHD1, CCL26, CYP4F12, DAPP1, ZDBF2, TTC39A, KIRREL2, NEDD9, ANXA13, SCARA5, MBOAT4, RRAD, LRG1, SULT1A1, C20orf141, CP, CAMK1G, HAO1, CDK18, SLC10A5, CIMIP2C, ZNF385C, SAA2, GET1, PCK1, HEXD, DIRAS3, NGFR, RORC, LIPH, TMC4, B4GALT6, C8G, CD40, HLA-E, FRMD4B, ITGAE, CYP2J2, C5, C4orf33, SERPINI1, GPSM3, FLRT3, ARL14, CA12, AKR1C8, BAAT, SEPTIN4, BCL2L13, SEMA3F, RABAC1, DMTN, DUSP10, ZCCHC12, MTUS1, MTMR11, CLEC2B, TLR2, GBP2, SLC22A11, APOBEC3A, ZBTB42, KCNMA1, BLZF1, TST, TRDMT1, SLC8A2, ACOX2, VILL, KRT16, APOBEC3F, FBXO2, VTN, OLR1, ADAMTS2, DEGS2, HHAT, FMO5, PON1, EML5, HLA-A, FBLN5, CMTR1, GRTP1, VAT1, TMPRSS7, XRN1, GOLGA8N, LCE3D, BTN3A3, SAMD9L, CCDC7, AMHR2, SMPDL3B, TYMP, CAND2, HLA-C, HYAL4, OPRL1, CIDEB, CCL4, CADM3, PNPLA1, DOC2A, C3, MGAT4A, HMGCL, LRIG1, NCF2, SAMD11, POU1F1, C1QTNF6, EXT1, NPIPB5, SLC67A1, H2BC21, AGBL2, GPM6A, SUSD3, PON3, IRF7, GPR84, USH1G, LDHD, EDAR, EPSTI1, ITGA2, IFNL1, ART5, HAP1, CHRNB2, PODNL1, RASAL1, SLC16A4, TAP1, ELOVL3, CERK, C1R, ERVMER34-1, ISG15, CST3, EDNRA, SERPINE1, GBP1, CHORDC1, BCL2L14, UBE2L6, PSORS1C1, PNPLA7, SGPP2, PATL2, COL22A1, ARL17B, CACNA1A, ANXA9, BLNK, CNGB1, NRG4, SLC39A5, KLHL23, ANXA10, AIPL1, CBLN3, VCAM1, C4B, SLC12A7, ENTPD2, MYO5A, TMEM221, STAT2, LY6E, MAGEA3, PCDH12, FBXO15, IFIH1, AGR2, H2BC15, HES7, LRMDA, NOS1, BTC, IGF2, C4BPB, ZBTB32, CARD14, DKK3, ADAM28, ZNF843, SORL1, SALL4, STS, AKR1B15, IL21R, MROH2A, DDO, CSAG3, CHST13, GOLGA8B, NPY4R, CHN2, VASH2, CGN, PAPLN, FGF11, TAP2, GPR143, CELF5, UBASH3A, NMRK1, TBX6, RTN4RL2, MOV10, SPTSSB, MYOM2, TMEM116, PRSS27, ABCC8, CYP3A7-CYP3A51P, PADI2
